Paper: PMC12234678
Source: Rummagene, which extracts columns of genes from supplementary tables. Genes are given as human symbols even where the study used another organism, and not in the table's order.

Column: 41467_2025_61346_MOESM5_ESM.xlsx-Sheet1-Unnamed_2
Genes (93): HLA-B ECEL1 ATP6AP1 MUCL1 SAA1 NAT10 HLA-C OAF TIMP1 MRC1 SBSN LMAN2 SCGB1D2 IGFBP7 CCL18 PRG3 KRT19 LTBP2 CTSC KRT9 NEU1 IGFBP1 LCN2 GLA ANGPTL4 DSC1 MATN3 PNPLA8 PGLYRP1 LYVE1 PGC LILRA6 ASGR2 KRT6B PNISR COL12A1 SERPINA10 FGL1 OSCAR COL6A1 LBP LTF MSLN CEMIP HAMP GPC3 B2M RETN SIGLEC14 DSC2 EFNA1 RNASET2 PLA2G2A NPC2 HSPA13 CENPI MFAP4 DEFA1 ERAP1 ADAM10 LAMC1 HP PLOD2 TNFRSF21 TNC GLB1 LRG1 ADAM17 PIP CHRDL2 MARCO PCSK1N CD200R1 PTX3 CHI3L1 PRG2 GOLM1 VCAM1 DPP7 SEMG1 CPE RNASE4 CRP CTSZ SIL1 PRTN3 TNFSF13 BCAM OIT3 MMP19 CTSL ELANE MGP

Column: 41467_2025_61346_MOESM5_ESM.xlsx-Sheet2-Unnamed_3
Genes (17): PGC CHRDL2 MMP19 COL12A1 TNFSF13 PNISR ADAM17 PLOD2 TNFRSF21 SCGB1D2 MSLN PNPLA8 CPE ATP6AP1 CCL18 MATN3 HSPA13

Column: 41467_2025_61346_MOESM11_ESM.xlsx-Fig_5j-Unnamed_2
Genes (873): KRT79 SERPINA7 HEG1 TF RNASE6 IL13RA1 SNED1 C4BPB ATP5F1A NRP1 GNPTG PLA2G15 MAN2B2 KNG1 SELENOP SEMA3A GP5 ASAH2 DPP7 CCDC110 IGFBP1 MASP1 ITGA5 BPIFB1 C1RL CTSZ TGFB1 CPE SERPINA4 PPBP OAF APMAP SERPINB4 HBB FERMT3 SCPEP1 CLEC3B FGFR1 SERPINB3 PRSS3 LAMB2 HSPD1 PECAM1 CRTAC1 TNFSF10 C8G PLBD2 CALML3 ENPP2 PPIA HP ATP6AP1 H2BC13 MRC1 AHNAK ANGPTL8 VCAM1 CFH ADAM17 EGFR GPR45 HBG1 F12 TXN GPC3 SHBG CD93 APOC1 KRT76 FCGR3A LBP GZMM KRT80 BMP1 SEMA4G ECEL1 INHBE FN1 PRCC TAF15 MYH14 CALML5 HMCN1 SELL TFPI TXNDC5 PON3 SYPL1 DKK3 RNASE1 HABP2 CDON KLKB1 DCXR OSMR QSOX1 GLIPR2 IL37 F13A1 GPLD1 POF1B SERPINA1 ALAD EXT1 PGC SLC3A2 ANTXR2 S100A2 CYP2B6 PVR PDCD1LG2 HSD17B4 VDAC1 ANXA4 RTN4RL2 C8B PRG4 SSC5D LILRA3 CDHR5 EIF4A1 ADGRL4 PROZ H1-4 GGA1 MEGF8 CLCN6 MYL12A MMP9 PKHD1L1 CAPZA1 LAMC2 ADAM10 LAMB1 THBS4 HLA-DRB5 EPHA1 SUSD2 ANGPTL6 SERPINC1 F10 KRT6A MERTK PDIA6 PNPLA8 OLFM2 TREX2 CISD3 ROBO4 AADAT APOA1 BASP1 C1S KRT6B LAMP2 F11 CTSV S100A8 DSG2 EFNA1 NAGLU GSN CP LAMP1 CD5L CD177 MASP2 SFTPB IGFBP5 USP5 IL18BP IGF2R SERPINA3 PLD3 NOTCH1 EBI3 GLUD2 LRP5 FBN3 ITGA1 MMRN1 ICAM3 UGGT1 SERPINF2 HSPA1B PLIN2 COLEC11 EFEMP2 ATP5F1B LRRN1 CNTN1 AHSG AFP CNTN3 HTRA1 TTR FCN1 PEBP4 FCGR2C MST1 HSP90AB1 ITGB2 CR2 PLXDC1 COL3A1 CCDC154 PLEK ZC3H3 CYCS SERPINA10 HLA-DRB1 ADAMTSL4 CCL5 CTSC CDA HBG2 H6PD PCOLCE CTSD HPR ARSA PDIA4 CDH5 GPNMB RNASE4 SERPINA5 BPIFA1 KIT SSR1 CPM SERPINA11 MGST2 CFP ADGRF5 COL6A3 C4A SLC2A10 AOC3 PLXNB1 PEAR1 FBLN5 PON1 TNC C7 ADGRE5 UGDH CCDC7 LUM PCSK9 ZG16B MAN2A1 DSP SEMA3F FGB ROR1 LYVE1 GNB4 ITGAV B3GNT8 GM2A GANAB OLFM1 SERPINA6 MUCL1 CPS1 HMCN2 FCGBP ALCAM PLOD2 SOD3 HRG CFHR1 TNN CTSG ATF6 PRCP SELE PUF60 APOC3 FBLN1 PPIB NEU1 GAS6 PTPRJ PROS1 GUSB HSPA13 ST3GAL6 VDAC2 TMPRSS9 PDIA3 LNPEP C1QB S100A12 SERPINE1 DPM3 P4HB PLXNA1 SUSD5 VCAN RNASE7 GGT1 DSC1 ECM2 CBLN4 ITGB1 C9 LSAMP ALB SMPD1 LGMN HBA1 TIE1 KRT10 NAGA FBLN2 FGFBP2 ERH SLX9 GFRA2 FCAMR CETP ASPRV1 SCARB2 LRG1 LTF PRG3 PMEL CFD CTSF CRELD1 FEM1C SERPINA12 GBA1 CD248 ORM1 NEGR1 ISLR LCAT MYL6 SLURP2 APOA4 MAN1A1 ADAMTS13 PSAP GOLM1 COL1A1 SDK2 FSTL1 PLXNB2 SIGLEC14 PROCR SMPDL3A MATN3 ARSG CRISP3 NAGK C3 ANG CRHBP SELP SPRR2A A2ML1 PLG SAA2 CLSTN1 C4BPA IDE ANTXR1 ATP8B2 GP1BA OVCH1 ESAM LPA TMEM132C PODXL PIP ADAMDEC1 AXL IGFBP2 SERPING1 PTPRB GLA RPN2 NRCAM BCHE CENPI CR1 AFM SPARCL1 H4C1 AMY1A PLTP CD44 NTM HGFAC SORCS2 ITIH2 TNFRSF21 ENPP1 ATF6B SBSN CNTN4 PROC FOLR2 CALR MCAM NCAM1 CTSL PRPS1 ZNF337 CPN2 AGA CST3 AMBP CDSN ADGRG6 C1QTNF3 PAMR1 NOTCH2 CES1 NEO1 HLA-A DEFA1 IGFALS ABCB11 SPP2 IL1R2 SWT1 HSPG2 A2M APOC4 VTN CEMIP TAGLN2 HBE1 CPAMD8 NCAM2 LAMC1 ITGA11 MGAM2 FCN3 ZNF26 BPIFB2 NANP MRC2 DNASE2 KLK7 ANXA1 KRT32 DBH NBL1 PCYOX1 CAMP FGA ICAM2 CELA2A LYZ FBN1 KRT13 PCSK1N IGF2 RNASEH2A FAP ERAP2 IL6R CDH6 B2M IGFBP4 NOTCH3 CPVL GALC EXT2 GPX3 KRT9 RELN F2 PYGM CHRDL2 PM20D1 HEXA GGCT CA6 LILRA2 PLA2G7 PGAM1 IL36RN A1BG BNC2 JCHAIN PXYLP1 LRRIQ3 CEACAM1 TFRC MAP3K21 IL33R SLC24A1 MBL2 KRT23 DSC3 KRT77 EFEMP1 LCA5L CADM1 ZNF227 WNT10B OIT3 CFB LCN2 PIGR ITGA2 TINAGL1 PZP PI16 ASPN ZDBF2 TGFBR3 DAG1 LMAN2 SERPINB5 C1QC MACROD2 S100A7 LGALS7 ICAM1 TIMP1 F8 C5 C4B PLOD1 SCN1A APOL1 PIBF1 ECM1 CD163 ANKRD26 ADAMTSL2 ROBO1 VWF MYO1E TPP1 ACP3 MMRN2 KRT3 CCDC9 PTPRM CDHR2 PLAT C2 CSF1R SERPINB2 IL36G HEXB APOC2 CCSER1 LTBP4 AGT ORM2 CTSB F7 PTPRG LILRB5 HSPE1 EEF1G F5 DPP4 IL1RN IGFBP3 THBS1 FSTL3 PAM CDH15 RETN HBD HPX CNTFR ASAH1 PTPRF PGLYRP2 CFHR3 INHBC OLFM4 ANXA5 NUCB1 IGDCC4 TMEM200A ENTPD5 SIRPB1 PF4 ATRN CDH1 APOD CSPG4 GLB1 SEMA4B ERP44 PURA TNFAIP2 MEGF9 ANPEP OSCAR PLXND1 JUP CD200R1 APOB PTPRS MFAP5 PTX3 LILRA6 SIL1 KPLCE GGH APOF MAN2B1 SLC4A1 CDH13 RPN1 KRT16 SVEP1 CREG1 TNFSF13 CILP PTGDS PCDH18 ITPR1 KRT78 MSLN NELL2 FCN2 MMP19 PLBD1 CHL1 ADA2 NAT10 PTPRD COMP IGLL1 HYOU1 PLOD3 PDGFRB KRT6C GTF3C3 FAT4 CFHR2 BLTP2 PCK2 LTBP2 CD14 SERPIND1 HSPA5 ASGR2 C1R CSF2RA NOMO2 TNNC1 FGG GRN HECTD1 ANGPTL4 DPEP2 TRHDE PCDH12 KIAA1958 STAB1 RARRES2 POSTN TNXB NID1 ADIPOQ LY96 FAM20C C6orf120 DCD L1CAM STC2 SEMG1 IGFBP7 CCL18 IFI30 HLA-C ITIH3 TYMP CEMIP2 LYPD3 MYL3 APOA5 CHI3L1 PCDH9 SH3BGRL3 PKP1 SPON1 MGP TKT LAMA2 CD55 S100A9 OMD VNN1 GNS FLT4 F9 CACNA2D1 C6 MINPP1 COL6A2 C1QA ITIH1 PKD1 MEGF10 ITGA2B ENPEP GC CDH2 APOA2 FETUB HAL SDK1 CD109 B3GNT2 VASN CYP26B1 CD226 IL6ST FUCA1 GDF15 BCAM LMNA HNRNPA2B1 NPC2 APOE ENG CLU PLXDC2 SERPINF1 CTBS SEMA7A SMC1A CTSH ANXA2 PGLYRP1 PRG2 PEPD CPB2 KRT19 HSP90B1 CNPY3 LGALSL TSHZ3 ITIH4 PTK7 HLA-B CCN2 CDH11 CRP SAA4 PLA2G2A ENPP5 LEPR LRP1 DCBLD2 AQR DSG1 MIF GAA AZGP1 GDA ERAP1 HAMP ELANE KLK10 FCRL5 RPLP2 PNISR EEF1D ALPL MFAP4 MANBA DEFB4A CPA4 MDH2 CTSS ACTN3 ALDH2 APCS FABP5 KRT81 AFG3L2 PRTN3 SLPI HPSE LCMT1 FGL2 F13B BOC APOH SORL1 CAT DSC2 APOM FAT1 LIPC LIPG FGL1 COL6A1 LTBP1 CNDP1 MMP16 TGM1 B3GNT7 COL18A1 RNASET2 ACE SCGB2A1 KRT15 MMP2 MPO SCGB1D2 BTD MARCO CD59 PRKCSH LAMA5 EXTL2 CFI ANGPTL3 KRT4 MET DDOST H2AJ IL1RAP ITGAM MOGS GGT5 ESS2 TIMP3 LGALS3BP UMOD JAG1 COLEC10 FUCA2 CFHR5 CTSA ITLN1 RECK ITGB3 TIMD4 SFN OGN RBP4 ABI3BP LGALS3 IGF1 TUFM C8A NRP2 ICOSLG ENPP4 MSTN CPQ CPN1 BST1 TGFBI PDZK1IP1 SIAE SAA1 LDLR CFHR4 CST6 IGFBP6 C20orf144 COL12A1 ACVRL1 PTPRZ1
